Source: Rummagene, which extracts columns of genes from supplementary tables. Genes are given as human symbols even where the study used another organism, and not in the table's order.

Genes (24): FBXO32, FOXO1, GAPDH, HMBS, HPRT1, IGF1, IL15, IL6, LDHA, MEF2A, MTOR, MYF5, MYH1, MYH2, MYH3, MYH4, MYH7, MYOD1, NOS2, PAX7, PCK1, RPL13A, TNFSF12, TRIM63
Column: 13539_2012_Article_97.nxml--Gene_name
Caption: ng of cDNA was assayed on custom-made TaqMan low-density arrays (TLDA; Applied Biosystems) containing **2**  Summary of genes analysed using TaqMan-PCR low-density assays (TLDA)MYOD1MYF5MYOGPAX7MEF2ACKMNCAM1SDC3TNNI1TNNI2MYH1MYH2MYH3MYH4MYH7IGF1CAPN1CASTFBXO32FOXO1TRIM63MSTNFRAP1GSK3BTNFαTNFSF12;TNFSF13NOS2IL6MAPK1NFKB1IL15CD36CSPPARDPPARGC1APPARGC1BPCK1PRKAA1LDHAPKM2HADH18SRPL13AUBCB2MGAPDHHPRT1HMBS

Genes (45): B2M, CAPN1, CAST, CD36, CKM, CS, FBXO32, FOXO1, GAPDH, GSK3B, HADH, HMBS, HPRT1, IGF1, IL15, IL6, LDHA, MAPK1, MEF2A, MSTN, MTOR, MYF5, MYH1, MYH2, MYH3, MYH4, MYH7, MYOD1, MYOG, NCAM1, NFKB1, NOS2, PAX7, PCK1, PKM, PPARD, PPARGC1A, PPARGC1B, PRKAA1, RPL13A, SDC3, TNNI1, TNNI2, TRIM63, UBC
Column: 13539_2012_Article_97.nxml--Official_symbol

Paper: PMC3684706
